Paper: PMC12790746 (part 1 of 3)
Gene lists read by software from the paper's tables and supplementary files (Rummagene). Names were converted to human gene symbols, whatever the organism studied; row order is not kept.

Column: mmc2.xlsx-G-Curr_vs_San_Roman_DEG-Unnamed_1
Genes (17): CALB1, CCL8, CD177, CRB3, EGFL6, GEMIN8, KDM5C, LHX9, LPL, MYH14, PUDP, SDK1, SERPINB3, STS, TXLNG, ZFX, ZRSR2

Column: mmc2.xlsx-G-Curr_vs_San_Roman_DEG-Unnamed_2
Genes (11): DDX3Y, EIF1AY, KDM5D, NLGN4Y, RPS4Y1, SRY, SYAP1, TMSB4Y, USP9Y, UTY, ZFY

Column: mmc2.xlsx-G-Curr_vs_San_Roman_DEG-XXY_vs_XX
Genes (30): ABHD12B, ADM, C6orf141, CNTNAP3, DLL3, DPEP3, EDN1, EMX1, ETV5, FEZF1, GTPBP6, IFIT2, IFIT3, IKZF3, ISLR2, LRRC70, MOV10L1, MT1F, MT1G, MT1X, P2RY1, PCDH11Y, PLCXD1, PNMA8B, SCG2, SHISA3, SLC25A6, SPESP1, TBL1Y, TRDN

Column: mmc2.xlsx-G-Curr_vs_San_Roman_DEG-Unnamed_5
Genes (11): AKAP17A, DDX3Y, EIF1AY, KDM5D, NLGN4Y, RPS4Y1, SRY, TMSB4Y, USP9Y, UTY, ZFY

Column: mmc2.xlsx-G-Curr_vs_San_Roman_DEG-XXY_vs_XY
Genes (75): AASS, ABHD12B, ADM, AGPAT3, BLTP1, CA8, CCDC144A, CHGA, CLC, CPT1A, CSMD1, DMXL2, DOK3, DPPA2, DST, ELAPOR1, EXPH5, FAT4, FGF13, FOS, FRMPD4, FRRS1L, FSIP2, GRPR, IFIT1, IFIT3, IGF2, INHBA, KCNK12, KDM6A, KLK8, LAMA2, LHFPL1, LOC400499, MACF1, MARCHF1, MARCHF11, MT1F, MT1G, MT1H, MT1X, MUC4, MYH3, NCR1, NEB, NLRP7, NOTCH2NLC, NTNG2, P2RY1, PCDHGA5, PHKA1, PKDCC, PLCB1, PNMA8B, POU6F2, RASAL3, RHOH, RIPOR1, RNF152, RNF213, SDSL, SLC5A12, TAS2R3, TEX11, TPPP, TRDN, TRPM2, UTRN, VPS13C, WDR72, XDH, ZFP36L2, ZNF322, ZNF460, ZNF99

Column: mmc2.xlsx-G-Curr_vs_San_Roman_DEG-Unnamed_7
Genes (46): ABCA13, ADAMTS12, ALDH5A1, ARNT2, CCND2, CD9, CPNE8, CRIP1, DDX43, DHRSX, ELF3, ETNK2, FAM107A, FAM162B, FAM167B, FBXO6, GEMIN8, HVCN1, KDM5C, MAP6, MATN2, MCHR1, MINAR1, MYH14, MYOZ2, NHSL1, PDE3A, PPARGC1B, PTPRK, PUDP, SAMD14, SEMA3F, SNCG, ST6GAL1, STS, SYAP1, TDRD12, TMEM187, TMT1B, TSPAN12, TXLNG, UBE2QL1, VSIG10L, VWA7, ZBED1, ZRSR2

Column: mmc2.xlsx-G-Curr_vs_San_Roman_DEG-XX_vs_XO
Genes (1889): A1BG, AARD, AASS, ABCA5, ABCB4, ABCG4, ABHD12B, ABHD14A, ABHD15, ABI3, ABLIM3, ACADL, ACAP1, ACAT1, ACBD7, ACOT11, ACOT9, ACOXL, ACP7, ACTA1, ACTC1, ACTG2, ACTL6B, ACTN2, ACVR1B, ADAM28, ADAMTS12, ADAMTS16, ADAMTS19, ADAMTS4, ADAMTS7, ADAMTS9, ADAMTSL2, ADAP2, ADAT3, ADCY7, ADCYAP1R1, ADGRA1, ADGRA2, ADGRB3, ADGRD1, ADGRG1, ADGRG5, ADGRL3, ADGRL4, ADM, ADRA2B, AFF1, AFP, AGAP3, AGBL2, AGPAT3, AHNAK2, AHRR, AIF1, AIG1, AJAP1, AJM1, AJUBA, AK5, AKAP7, AKR1B15, AKR1C3, AKT1, ALAS2, ALDH1A3, ALDH1B1, ALDH3B1, ALKBH2, ALKBH3, ALPK2, ALPK3, AMBP, AMIGO2, AMN, AMOT, AMOTL1, AMPD3, ANAPC2, ANGPT4, ANKAR, ANKRD18B, ANKRD24, ANKRD34B, ANKRD44, ANKS1B, ANO9, ANXA1, ANXA4, AOX1, AP1S3, AP3B2, APCDD1, APELA, APLF, APLP1, APOBEC3B, APOBEC3C, APOBEC3G, APOBEC3H, APOL6, AR, ARHGAP21, ARHGAP23, ARHGAP31, ARHGDIB, ARID5A, ARID5B, ARL11, ARRB1, ARSD, ARSG, ARSI, ARSL, ASB2, ASCL5, ASIC1, ASPNAT, ASXL3, ATP10B, ATP11A, ATP1A2, ATP2A3, ATP2B1, ATP5F1E, ATP5PD, ATP6V0A4, ATP6V1C2, ATP6V1H, ATP8B1, ATRNL1, ATXN1, ATXN7L1, AXIN2, AXL, AZGP1, B3GNT7, BACE1, BACE2, BACH2, BAHCC1, BATF2, BAZ1A, BBX, BCAM, BCAR1, BCL11B, BCL2L14, BCO1, BCORL1, BDH1, BDNF, BEND6, BEND7, BEX1, BEX2, BEX5, BGN, BHLHA15, BHMT2, BMP1, BMP7, BMPR1A, BMPR1B, BNC1, BNC2, BORCS6, BRDT, BST2, BUB1, C10orf105, C11orf86, C16orf89, C16orf96, C19orf85, C1GALT1C1L, C1QTNF2, C1S, C1orf115, C1orf159, C1orf94, C22orf15, C2CD4C, C2CD5, C5, C5AR2, C8orf34, C8orf88, CA12, CA2, CA3, CA8, CABYR, CACNA1G, CACNA2D1, CACNA2D4, CACNB2, CACNB4, CADM2, CADM3, CADM4, CALCR, CALCRL, CALD1, CALHM1, CALHM2, CAMK1, CAMK1D, CAMK1G, CAMK2N1, CAPN1, CAPN13, CAPN6, CASP10, CASP3, CATSPER4, CBFA2T3, CBR3, CBX4, CBX8, CCDC110, CCDC141, CCDC144A, CCDC177, CCDC181, CCDC184, CCDC28B, CCDC33, CCDC63, CCDC92, CCDC9B, CCK, CCL25, CCN1, CCN2, CCN3, CCNA1, CCND1, CCNP, CCR10, CD109, CD151, CD164, CD1D, CD200, CD248, CD300A, CD34, CD4, CD40, CD44, CD52, CD72, CD74, CD79B, CD9, CDC14B, CDH11, CDH13, CDH26, CDH5, CDH7, CDHR3, CDK14, CDK5, CDK6, CDKL2, CDKN1C, CDKN2B, CDX4, CEACAM19, CEBPA, CELSR1, CEMP1, CEP19, CER1, CERCAM, CFAP300, CFAP69, CFAP74, CFAP91, CFAP95, CFLAR, CFP, CHCHD10, CHD3, CHD5, CHD9NB, CHGA, CHGB, CHI3L1, CHIC2, CHP2, CHRDL1, CHRNA3, CHRNA9, CHRNB2, CHRNB4, CHRND, CHST11, CHST8, CHSY1, CHSY3, CIAO3, CIBAR2, CIITA, CISD3, CKB, CLC, CLCN4, CLCN6, CLCNKB, CLDN1, CLDN19, CLDN4, CLGN, CLIP3, CLMP, CLVS2, CMKLR1, CNGA1, CNN1, CNRIP1, CNTFR, CNTN2, CNTNAP1, COBL, COL12A1, COL16A1, COL1A1, COL1A2, COL21A1, COL27A1, COL2A1, COL6A1, COL6A2, COL6A3, COL7A1, COL9A1, COL9A2, COLEC11, COLEC12, COLGALT2, COMMD3, COMMD7, CORO2A, CORO2B, COTL1, COX6B2, CPEB1, CPEB3, CPED1, CPLX1, CPLX3, CPM, CPNE5, CPNE9, CPO, CPS1, CPT1A, CPXM2, CR2, CRACR2A, CRACR2B, CRB2, CREB3L1, CRHR1, CRIP1, CRIP2, CRLF1, CRMP1, CRTC1, CRTC3, CRYAB, CRYBB1, CRYBG3, CRYGD, CRYL1, CSDC2, CSF2RA, CSMD1, CSPG4, CSRP1, CST1, CTAGE9, CTHRC1, CTIF, CTSF, CTSL, CTSZ, CUX2, CX3CL1, CXCL16, CXCL5, CXCL6, CXXC4, CYFIP1, CYGB, CYP1B1, CYP27C1, CYP2A13, CYP2B6, CYP2J2, CYP2R1, CYP2U1, CYTL1, DAAM2, DACT1, DACT3, DAGLA, DAPK2, DAZAP2, DBH, DBNDD2, DBX2, DCDC1, DCHS2, DCX, DCXR, DDAH1, DDR2, DDT, DDX25, DENND1B, DENND2C, DGAT2, DGKK, DGKQ, DHCR7, DISP1, DISP2, DLG2, DLL1, DLX3, DMBX1, DMD, DMRTA1, DMTN, DNAH11, DNAH12, DNAH17, DNAH2, DNAH5, DNAI2, DNAJB6, DNAJC5G, DNER, DNM3, DOCK11, DOCK2, DOCK3, DOCK4, DOCK8, DOK1, DOK6, DOK7, DPEP1, DPP7, DPPA3, DPYD, DPYS, DPYSL5, DRC11, DRD4, DSEL, DSP, DTX2, DUSP1, DUSP26, DUSP4, DUSP5, DUSP8, DUSP9, DYNLT2B, DYNLT5, EBF1, EBF3, EBI3, ECEL1, ECRG4, ECSCR, EDIL3, EDNRA, EDNRB, EEF1A2, EEIG2, EFEMP1, EFHD1, EFHD2, EFNA2, EFNB1, EFNB2, EGF, EGFLAM, EGFR, EGR2, EHBP1, EHHADH, EID2B, EIF4E1B, EIF5A2, ELAPOR1, ELAVL2, ELAVL4, ELF3, ELFN1, ELMO1, ELN, EMILIN1, EMILIN2, EMP2, EMP3, EMX1, ENG, ENPEP, ENPP6, ENTPD1, ENTREP1, EOGT, EOMES, EPB41L3, EPDR1, EPHA7, EPHB3, EPN3, EPOP, EPS8, EPS8L1, ERMAP, ERN2, ESPNL, ESR1, ESRRA, ETS2, ETV4, ETV5, EVA1C, EVPL, EXOC3L2, EXOC6, EYA1, F10, F11, F13A1, F2RL1, F8, FABP7, FAIM2, FAM107A, FAM110A, FAM110C, FAM110D, FAM162B, FAM217B, FAM241A, FAM24B, FAM47E, FAM53B, FAM81A, FAM86B2, FAT2, FAT3, FBLN5, FBN1, FBN2, FBN3, FBP1, FBRS, FBXL14, FBXO43, FCGBP, FCRL5, FECH, FES, FGF1, FGF10, FGF12, FGF13, FGF14, FGF17, FGF19, FGF2, FGF4, FHIP2B, FHOD3, FIBCD1, FILIP1L, FLNC, FLRT2, FLRT3, FLT4, FMNL1, FMOD, FN1, FNDC7, FOLH1, FOLR1, FOXA1, FOXB1, FOXC1, FOXD1, FOXD3, FOXI2, FOXI3, FOXK1, FOXP4, FRAT1, FREM2, FRMD1, FRMPD3, FRRS1L, FSCN1, FSTL4, FSTL5, FUT9, FYN, FYTTD1, FZD10, FZD3, FZD7, FZD9, FZR1, GABRA4, GABRA5, GABRB2, GABRB3, GABRG3, GAD1, GAL3ST1, GALNT13, GALNT14, GALNT9, GALR2, GARIN1B, GAS1, GAS2L1, GATA2, GATA5, GBX2, GCGR, GCK, GCNT4, GDA, GDF3, GDF7, GFAP, GFY, GGH, GGT1, GJA5, GJB5, GJC3, GLB1L3, GLI2, GLI3, GLIPR1, GLIPR2, GLP1R, GLS, GLT8D2, GMPR, GNA14, GNE, GOLGA8O, GP1BB, GPC1, GPC4, GPD2, GPM6A, GPNMB, GPR153, GPR156, GPR176, GPR19, GPR20, GPR37L1, GPR39, GPR50, GPR83, GPSM1, GPX8, GRAMD1A, GRAP, GRHL2, GRIA1, GRIA3, GRIA4, GRID2, GRIK3, GRIN1, GRIN2A, GRIN2B, GRM1, GRPR, GSC, GSDMD, GSE1, GSTO1, GSTT2B, GUCY1A2, GUCY1B1, H3C14, HAP1, HAPLN3, HBE1, HCLS1, HCN2, HEATR4, HEMK2, HEPHL1, HES2, HES3, HES6, HES7, HESX1, HEYL, HHEX, HHLA1, HIC2, HID1, HIP1R, HIPK2, HKDC1, HMGCLL1, HMGCR, HMGCS1, HMX1, HNMT, HOGA1, HOXB1, HOXB13, HPCAL1, HPCAL4, HPD, HR, HRC, HRH3, HRK, HS3ST3B1, HSPA12B, HSPA2, HSPB2, HSPG2, HTR1A, HTR3A, HVCN1, HYCC2, HYDIN, ICAM2, ID2, IDI1, IDO1, IER3, IER5L, IFFO2, IFI16, IFI30, IFI6, IFITM1, IFITM2, IFITM3, IFT172, IFT25, IGF2, IGFBP6, IGFL4, IGIP, IGLON5, IGSF1, IGSF10, IKBKE, IL11, IL12RB2, IL17C, IL18, IL22RA1, IL27RA, IL2RB, IL31RA, IL34, ILDR2, IMPDH1, INA, INHBB, INHBE, INPP1, INPP4B, INSIG1, INSM1, IP6K3, IPMK, IQGAP2, IQSEC2, IQSEC3, IRAK3, IRF2BPL, IRF7, IRX4, IRX5, ISLR, ISLR2, ITGA5, ITGA9, ITGB3, ITGB7, ITPKB, ITPRID1, JAM2, JDP2, JPH2, JPH4, KAT7, KAZALD1, KBTBD11, KBTBD12, KCNA1, KCNA2, KCNF1, KCNH5, KCNH7, KCNIP1, KCNJ12, KCNJ3, KCNJ6, KCNK17, KCNK3, KCNMB1, KCNN1, KCNV1, KCTD1, KCTD11, KCTD14, KCTD15, KDELR3, KDM4C, KDR, KIAA0513, KIAA0825, KIAA1549, KIAA1614, KIF17, KIF25, KIFC2, KISS1R, KIT, KITLG, KLF12, KLF4, KLHDC7A, KLHDC8A, KLHL14, KLHL17, KLK5, KLK6, KLK7, KNDC1, KRT18, KRT8, LAMA1, LAMA3, LAMB1, LAMB2, LAMB3, LAMC2, LAMC3, LANCL1, LARP7, LASP1NB, LAYN, LBH, LBX2, LCA5L, LCK, LCN10, LCN2, LCP1, LCTL, LDB3, LDLR, LDLRAD2, LEFTY1, LEP, LFNG, LGALS1, LGALS3, LGALS3BP, LGALS7B, LGALS8, LGI2, LGI3, LGR6, LHFPL6, LHX6, LIMCH1, LIMS2, LIPG, LITAF, LIX1, LIX1L, LMAN1, LMAN2, LMCD1, LMO3, LMX1B, LNP1, LOC400499, LOXL1, LOXL3, LOXL4, LPAR1, LPL, LRAT, LRFN5, LRG1, LRP1B, LRP2, LRP3, LRP4, LRRC10B, LRRC15, LRRC2, LRRC32, LRRC3B, LRRC4, LRRC4C, LRRC61, LRRC75A, LRRN2, LRRN4, LRRTM4, LSAMP, LTB4R, LTB4R2, LTBP1, LTF, LY6H, LY75, LYPD1, MAB21L1, MAB21L4, MACROH2A2, MAFA, MAFB, MAG, MAGEA4, MAGI2, MALL, MAMDC2, MAML2, MAN1A1, MAN2A2, MAP3K1, MAP3K14, MAP3K8, MAPK10, MAPK4, MAPK8IP2, MAPRE3, MARCHF10, MARCHF3, MARCHF4, MAS1, MAT1A, MATK, MATN2, MATN3, MATN4, MB, MCC, MCF2L, MCTP1, MCTP2, MDK, MECOM, MEDAG, MEF2C, MEGF10, MEIOC, MEIS1, MEIS2, MERTK, METRNL, METTL24, MFAP3L, MFAP4, MFGE8, MFNG, MFSD6L, MGAT3, MICB, MKRN1, MLEC, MLF1, MLKL, MLLT3, MLLT6, MLPH, MME, MMP11, MMP17, MMP19, MMP2, MMP25, MN1, MNS1, MNX1, MOB3B, MOB3C, MOCOS, MPO, MPP3, MPZ, MPZL2, MPZL3, MRAP2, MRGPRF, MRO, MRPL41, MSI1, MSMO1, MSN, MSRB3, MT1E, MT1F, MT1G, MT1H, MT1M, MT1X, MT2A, MTUS1, MUC16, MUC4, MUC5B, MUCL3, MVK, MX2, MXD3, MXRA5, MXRA8, MYBPC2, MYH11, MYH2, MYL10, MYL11, MYL7, MYL9, MYLIP, MYO1E, MYO1F, MYO3A, MYO5A, MYO6, MYO7A, MYOF, MYRF, MYRFL, NAA38, NAALAD2, NADK2, NANOG, NANOGP8, NANOS1, NAP1L3, NAPEPLD, NBL1, NBPF11, NBPF14, NBPF15, NCAN, NCCRP1, NDNF, NEB, NEBL, NEFL, NEFM, NEGR1, NEK3, NEK8, NELL1, NET1, NETO1, NFASC, NFATC1, NFE2L3, NFIA, NFIB, NGFR, NIBAN1, NIN, NIPA1, NIPAL2, NKAIN4, NKRF, NKX6-2, NLGN3, NLRP1, NLRP12, NMNAT2, NMU, NNT, NOL4, NOS1, NOS2, NOS3, NOTO, NOTUM, NOVA2, NOX4, NPAS2, NPAS3, NPAS4, NPHP4, NPHS1, NPIPA2, NPIPA5, NPL, NPM2, NPPB, NR1I2, NR3C1, NR3C2, NR4A2, NR5A2, NRARP, NRG3, NRXN2, NRXN3, NT5E, NTF4, NTM, NTN1, NTNG2, NTRK3, NTSR1, NTSR2, NUAK2, NUCB2, NUDT19, NXPH4, OAF, OAS3, OBI1, ODAD2, OGDHL, OGFOD2, OGFR, OGFRL1, OLIG3, ONECUT1, OOEP, OPCML, OPRD1, OPRK1, OR4D1, OSBPL3, OSBPL6, OTOF, OTOG, OTX1, OTX2, OVOL1, OVOL2, OXCT2, P2RX2, P2RX5, P2RX7, P2RY1, P2RY2, P2RY8, PABPC1L2B, PACRG, PACS2, PAH, PALM, PANX2, PAPLN, PAPPA, PAPPA2, PAQR5, PARM1, PARVB, PARVG, PAX5, PAX7, PAX8, PBX3, PCBP4, PCDH12, PCDH17, PCDH19, PCDH7, PCDHA11, PCDHA6, PCDHAC1, PCDHAC2, PCDHB1, PCDHB5, PCDHGB6, PCDHGC3, PCDHGC4, PCDHGC5, PCK2, PCLAF, PCOLCE, PCSK1, PCSK5, PCSK6, PDCD1, PDE10A, PDE2A, PDE3A, PDE4B, PDE5A, PDGFA, PDGFB, PDGFC, PDGFRB, PDZD2, PDZK1, PDZRN3, PF4, PGA5, PGAM2, PHACTR1, PHC2, PHLDB2, PHLPP2, PHOX2A, PIK3R1, PIK3R3, PIK3R6, PIP4P1, PIP5K1B, PIPOX, PIR, PITPNM2, PJVK, PKDCC, PKLR, PKP1, PKP3, PLA2G4C, PLB1, PLCB2, PLCD4, PLEK2, PLEKHA2, PLEKHA4, PLEKHA7, PLEKHB1, PLEKHG1, PLEKHG4, PLEKHH3, PLEKHN1, PLIN5, PLK5, PLLP, PLPPR1, PLPPR2, PLPPR3, PLPPR4, PLPPR5, PLS3, PLXNA3, PLXNB3, PLXNC1, PM20D2, PMEL, PMP22, PNMA5, PNMA8A, PNMA8B, PODNL1, POLN, POPDC1, POTEE, POTEJ, POU2F2, POU3F4, POU5F1, PPARGC1B, PPFIBP1, PPL, PPP1R16B, PPP1R17, PPP1R1B, PPP1R3B, PPP1R3D, PPP2R2C, PPP4R4, PRAC2, PRDM14, PRDM16, PRDM5, PRELP, PRKCA, PRKCB, PRKCE, PRKCH, PROK2, PROM1, PROS1, PROX1, PRPH, PRPH2, PRR15, PRR5L, PRRG3, PRSS22, PRSS3, PSMG3, PSMG4, PTAFR, PTCH1, PTCHD1, PTGER3, PTGER4, PTGES, PTGFR, PTGIS, PTGR3, PTH1R, PTPMT1, PTPN20, PTPN9, PTPRB, PTPRE, PTX3, PURA, PVALB, PWWP3B, PYCR2, PYGM, QPCT, RAB12, RAB17, RAB20, RAB27A, RAB32, RAB39A, RAB3IP, RAB9B, RAC2, RADIL, RAI1, RALYL, RAP1GAP2, RAPGEF3, RASA4, RASA4B, RASAL3, RASD2, RASEF, RASGRF2, RASGRP4, RASIP1, RASL12, RASSF6, RASSF9, RB1, RBFOX1, RBFOX3, RBM47, RBP1, RCSD1, RDH10, RDH12, REEP4, RELB, RELL1, RET, RETREG1, RFTN1, RFX8, RGS10, RGS14, RGS17, RGS20, RGS3, RGS5, RGS9, RHBDL2, RHOBTB3, RHOH, RIC3, RIGI, RIN1, RIN2, RIN3, RIPK4, RIPOR2, RLN2, RNASEL, RND1, RND3, RNF122, RNF180, RNF187, RNF208, ROBO1, ROBO2, ROR2, RORB, RORC, RPP25, RPRM, RPS6KA2, RRAS, RSPH1, RSPO2, RSPO4, RTL9, RTN4RL1, RUNX1, RUNX2, RUNX3, RWDD2B, RYR3, S100A11, S100A14, S100A16, S100A4, S100A6, S100B, S1PR1, SALL1, SALL3, SAMSN1, SAPCD2, SARDH, SAT1, SATB2, SATL1, SAXO5, SBK2, SBK3, SC5D, SCARA5, SCARF1, SCARF2, SCD5, SCG2, SCN1A, SCN4A, SCN7A, SCNN1B, SCUBE3, SDC2, SDCBP2, SDK2, SDR42E1, SEC14L4, SEC14L5, SEC14L6, SEMA3G, SEMG1, SEPTIN11, SEPTIN5, SEPTIN6, SERPINA5, SERPINB4, SERPINE1, SERPINF2, SETD4, SETD7, SEZ6, SEZ6L, SFMBT2, SFN, SFRP1, SFXN3, SGCD, SGIP1, SGK1, SH2B3, SH2D6, SH3BGR, SH3PXD2A, SH3TC2, SHANK3, SHC2, SHC3, SHE, SHISA2, SHISA3, SHISA4, SHISA7, SHISA9, SHTN1, SIAH2, SIRPA, SKAP2, SKIDA1, SKOR2, SLC13A3, SLC13A4, SLC15A1, SLC15A3, SLC16A10, SLC16A12, SLC16A2, SLC17A8, SLC19A3, SLC1A3, SLC22A23, SLC22A3, SLC24A2, SLC25A14, SLC25A43, SLC25A45, SLC27A6, SLC29A4, SLC2A1, SLC2A10, SLC2A14, SLC2A5, SLC34A2, SLC35A5, SLC35F1, SLC36A4, SLC38A4, SLC39A4, SLC44A4, SLC45A3, SLC48A1, SLC4A2, SLC51A, SLC5A3, SLC66A2, SLC6A15, SLC6A3, SLC7A10, SLC7A14, SLC7A3, SLC7A7, SLC8A3, SLC9A3, SLC9B2, SLC9C1, SLCO4A1, SLCO4C1, SLCO5A1, SLFN12, SLFN13, SLIT1, SLIT3, SLITRK1, SLITRK3, SLITRK5, SMAD3, SMAD7, SMARCD3, SMIM10, SMIM24, SMOC1, SMPD1, SMPDL3A, SMYD2, SNAI2, SNCG, SNPH, SNTA1, SNTG1, SNURF, SOBP, SOCS2, SOD3, SORBS2, SORCS2, SOST, SOWAHD, SOX1, SOX11, SOX13, SOX14, SOX18, SOX5, SOX8, SOX9, SP110, SP5, SP8, SPAG1, SPARC, SPART, SPATA12, SPATA18, SPIB, SPN, SPOCK2, SPON1, SPON2, SPR, SPRED2, SPRY1, SPRY2, SPSB4, SPTBN4, SPTBN5, SPTLC3, SPTSSB, SRCIN1, SRGAP1, SRGAP2B, SRMS, SSC5D, SSTR2, SSTR3, ST14, ST3GAL3, ST6GAL2, ST8SIA1, ST8SIA4, ST8SIA5, ST8SIA6, STAC, STAMBPL1, STAR, STARD13, STEAP1B, STIL, STMN2, STON2, STOX2, STRA6, STX1B, STYXL2, SULT1C2, SUSD1, SUSD4, SYDE1, SYK, SYN1, SYN3, SYNDIG1, SYNDIG1L, SYNE2, SYNE4, SYNJ1, SYNM, SYNPO, SYNPO2, SYP, SYPL2, SYT13, SYT3, SYT4, SYT9, SYTL2, SYTL5, TAC1, TAC3, TACC1, TACR3, TAGLN, TAGLN3, TAL1, TAOK3, TBC1D23, TBC1D8, TBC1D9, TBCD, TBX1, TBX20, TBX3, TBX5, TBXT, TCEAL2, TCEAL3, TCEAL5, TCEAL6, TCEAL7, TCEAL9, TCF15, TCF7, TCHP, TCTN1, TECPR2, TEDC1, TEK, TENM1, TENM4, TFAP2C, TFPI2, TFR2, TGFB2, TGFBI, TGM2, THBS1, THBS2, THBS4, THRA, THRB, THSD7A, THSD7B, TICAM1, TIE1, TIGD1, TIMP1, TINAGL1, TIPE3, TLCD5, TLE7, TLL2, TM4SF1, TM4SF18, TM6SF2, TMBIM1, TMC1, TMC8, TMEM116, TMEM119, TMEM123, TMEM130, TMEM132A, TMEM132B, TMEM132E, TMEM151B, TMEM158, TMEM163, TMEM179, TMEM184A, TMEM184B, TMEM200B, TMEM213, TMEM229A, TMEM232, TMEM255B, TMEM266, TMEM278, TMEM54, TMEM88, TMEM92, TMIGD2, TMOD2, TMOD3, TMPRSS13, TMSB4X, TMT1B, TMUB1, TMX4, TNFRSF18, TNFSF15, TNNC1, TNNT1, TNNT2, TNRC18, TNS2, TNS3, TNS4, TOGARAM2, TOR4A, TOX2, TPH2, TPM1, TPM2, TPPP, TPRN, TRABD2A, TRABD2B, TRDN, TRHDE, TRIB1, TRIB2, TRIM14, TRIM2, TRIM25, TRIM26, TRIM29, TRIM36, TRIM61, TRIM7, TRIML2, TRPC4, TRPS1, TRPV2, TRPV6, TSEN15, TSHZ1, TSHZ3, TSPAN14, TSPAN18, TSPAN2, TSPOAP1, TSPYL5, TTC22, TTC39A, TTI2, TTLL10, TTN, TTYH2, TUBB6, TULP1, TVP23A, TXNRD2, UAP1L1, UBALD2, UBASH3B, UBE2J1, UBE2O, UBN2, UCMA, UGT3A1, UGT8, ULBP1, UNC45B, UNC5B, UNC5D, UNC80, UPK3B, USH1G, USP3, UTF1, VASH2, VASN, VAT1L, VAV1, VAV3, VCL, VDR, VENTX, VEPH1, VIL1, VIM, VIPR2, VPS26B, VSTM1, VSTM2B, VSTM4, VSTM5, VWC2, VWCE, WDPCP, WDR35, WDR49, WDR97, WFDC1, WFIKKN1, WFIKKN2, WIF1, WNK2, WNT16, WNT5A, WNT5B, WNT7B, WNT8B, WRAP73, WWC3, XIRP2, XPNPEP2, ZBTB10, ZBTB38, ZBTB42, ZBTB7C, ZDHHC11B, ZDHHC22, ZFHX3, ZIC1, ZIC3, ZIC4, ZMAT4, ZMIZ1, ZNF296, ZNF382, ZNF398, ZNF433, ZNF440, ZNF467, ZNF516, ZNF517, ZNF546, ZNF611, ZNF664, ZNF701, ZNF723, ZNF730, ZNF770, ZNF792, ZNF800, ZNF808, ZNF823, ZNF835, ZNF837, ZNF844, ZNF878, ZNF99, ZP3, ZXDB, ZYG11A

Column: mmc2.xlsx-G-Curr_vs_San_Roman_DEG-Unnamed_10
Genes (97): ABCA3, ABCA4, AKAP17A, ALX1, ALX3, ANKRD6, ARHGAP29, ARHGEF4, ASMTL, ATF7IP2, B4GALT6, BMP4, CA5B, CADPS2, CCL28, CCNJL, CD99, CDH18, CFH, CHL1, CILP, CNTNAP3B, CSRNP3, CYP11A1, CYS1, DHRSX, ECHDC2, EIF1AX, EMB, EMCN, EPHA5, ESYT3, EYA4, FAM149A, FBXO6, FUCA1, GABBR2, GEMIN8, GIPC3, GPR158, GPR27, GRID1, GRIK2, GTPBP6, HSPA12A, HTRA3, ICA1L, INSYN1, KDM5C, LYN, MAP2, MAP6, MEOX2, MGARP, MMRN2, MVB12B, NANOS3, NAP1L2, OVCH1, P2RY6, PHKA1, PLEKHG4B, PNMA2, PNMA6A, PPP1R14C, PPP2R3B, PSTPIP1, PUDP, RAB36, RAVER2, RBPMS2, RGN, RUNDC3B, SCN3A, SEMA3F, SERPINA1, SLC22A5, SLC25A6, SLC37A1, SLC38A3, SLC47A1, SP9, STS, SYNGR1, THEM5, THPO, TLCD4, TMEM229B, TPPP3, TUB, TXLNG, UBL4B, ZBED1, ZFX, ZNF711, ZNF804A, ZRSR2

Column: mmc2.xlsx-G-Curr_vs_San_Roman_DEG-Unnamed_11
Genes (24): ADAMTS15, ANKRD35, ARHGDIG, B3GNT5, BCHE, CCDC8, CD177, CHRD, COL8A2, DDX43, FRMPD4, KDM6A, LPAR3, LRRC8E, MYOM3, NEURL1, NSG1, PCDH9, PGR, RIPPLY3, SBSPON, SCUBE2, SYAP1, SYT1
